Paper: PMC12735975
Source: Rummagene, which extracts columns of genes from supplementary tables. Genes are given as human symbols even where the study used another organism, and not in the table's order.

Column: pharmaceuticals-18-01789.nxml-Table_2-A
Genes (18): CES1 CES2 CYP1A1 CYP1A2 CYP1B1 CYP2A6 CYP2B6 CYP2C19 CYP2C8 CYP2C9 CYP2D6 CYP2E1 CYP2J2 CYP3A4 CYP3A5 CYP3A7 CYP4A11 CYP4F2

Column: pharmaceuticals-18-01789.nxml-Table_2-Unnamed_4
Genes (19): CES1 CES2 CYP1A1 CYP1A2 CYP1B1 CYP2A6 CYP2B6 CYP2C19 CYP2C8 CYP2C9 CYP2D6 CYP2E1 CYP2J2 CYP3A4 CYP3A5 CYP3A7 CYP4A11 CYP4F2 NDP
